Paper: PMC8859106
Gene lists read by software from the paper's tables and supplementary files (Rummagene). Names were converted to human gene symbols, whatever the organism studied; row order is not kept.

Column: DataSheet1.doc-1-Gene
Caption: Click here for additional data file
Genes (51): SLC52A1 CASR RRBP1 MOV10L1 USP34 JAKMIP3 TMC7 TGM3 RECQL4 EID2 SERPINB6 SDCBP2 PIEZO1 ASNS TTN ITM2C FGD5 SERPINA1 MKI67 PGM2L1 BNIPL BPIFB4 ZNF578 ZNF28 FOXRED2 SLFNL1 FAAP20 OTOR COL4A4 OR51B6 TAF1B NPIPB15 NFE2L2 KLK1 DRAXIN MMP1 XRCC1 FREM1 NYAP2 HYDIN ZFTRAF1 MROH7 ANO3 RBM24 ADAMTS4 ZFYVE28 GART SEMA6C ACOT13 ADGRL4 TXNRD3

Column: DataSheet1.doc-2-Gene
Caption: Click here for additional data file
Genes (15): TSC22D1 BOC MUC19 FAM186A EFCAB12 TAMM41 PPP1R3C NUDT15 CTBS MAP7 KCNMA1 C1R MOV10L1 NCDN ERMAP

Column: DataSheet1.doc-4-Gene1
Caption: Click here for additional data file
Genes (32): OAS3 CACNA2D2 MAT1A MARK4 WTAP RANBP2 OBP2B KDR FDX2 OR1B1 SPTBN5 PPFIBP2 SNAPC4 VPS25 REN LTBP4 TOR3A RAD54L KDM4B OR5M9 RAPGEFL1 WNT3A SHH MGAT4D WNK1 PLTP PRR12 THBS1 TRAFD1 PTPRF SAMD10 SCN7A

Column: DataSheet1.doc-4-Gene2
Caption: Click here for additional data file
Genes (33): SNAPC4 PRR12 KDM4B OAS3 MAT1A TRAFD1 RANBP2 PLTP PTPRF PPFIBP2 RAVER1 SHH REN OBP2B MARK4 WNT3A RAD54L OR1B1 RAPGEFL1 OR5M9 WNK1 WTAP TOR3A THBS1 VPS25 SAMD10 KDR LTBP4 MGAT4D SPTBN5 CACNA2D2 SCN7A DHRS4L2
